Paper: PMC11060735
Source: Rummagene, which extracts columns of genes from supplementary tables. Genes are given as human symbols even where the study used another organism, and not in the table's order.

Column: jci-134-173371-s151.xlsx-Figure_6F-Unnamed_1
Genes (6): ACTA2 CTHRC1 HAS1 POSTN SPP1 TCEAL1
